Paper: PMC10266780
Gene lists read by software from the paper's tables and supplementary files (Rummagene). Names were converted to human gene symbols, whatever the organism studied; row order is not kept.

Column: jci-133-168321.pdf-6-Gene
Genes (8): IRF7 STAT1 IL10RB IFNAR2 IRF9 TLR3 IFNAR1 STAT2

Column: jci-133-168321-s202.pdf-3-Gene
Caption: Supplemental data
Genes (17): MGAT5B SRP54 ABCB7 PRPF3 IFIH1 EPPK1 EPCAM F7 DNASE1L3 CTPS1 MYO5B DNAH11 MAP3K14 KARS1 TTC7A MEOX2 CFI

Column: jci-133-168321-s202.pdf-4-Unnamed_0
Caption: Supplemental data
Genes (11): GIMAP6 DNAAF5 MYO5A FAT4 ITPKC TRAF3IP2 HYDIN FANCC DOCK2 EXTL3 PI4KA

Column: jci-133-168321-s202.pdf-4-TLR3
Caption: Supplemental data
Genes (13): DNASE1 PSMB10 CRACR2A POLE DOCK11 CREBBP MOGS RELB DNAH11 ADAMTS13 PTPN2 RNASEH2B FANCF

Column: jci-133-168321-s202.pdf-5-Unnamed_0
Caption: Supplemental data
Genes (6): SERPING1 CARD14 EPG5 CDKN2A ADGRE2 MVK

Column: jci-133-168321-s202.pdf-6-Unnamed_0
Caption: Supplemental data
Genes (7): ALPK1 MCM7 IL6ST IKZF1 CDH17 VPS13B MASP1

Column: jci-133-168321-s202.pdf-7-Target
Caption: Supplemental data
Genes (21): CD24 CCR10 KLRB1 CD19 CCR4 CXCR5 IL3RA CXCR3 CCR7 CD8A CCR6 CLEC9A CD4 PTPRC IL7R CR2 CD27 KLRC2 CEACAM8 CD38 KLRC1
